Paper: PMC11166054
Gene lists read by software from the paper's tables and supplementary files (Rummagene). Names were converted to human gene symbols, whatever the organism studied; row order is not kept.

Column: main.nxml-Table_1-Associated_gene
Genes (25): KLF7 WRN TNF MRE11 IL6 TERT IGF2R SIRT6 TOMM40 IGF1R TP53 IRF4 SH2B3 PTPN1 CDKN2B LPA PARK7 GHSR GHRHR APOC1 ERCC2 TXNRD1 PAPPA APOE FOXO3

Column: main.nxml-Table_1-Gene_most_likely_impacted
Genes (28): TOMM40 GHSR ACTRT3 MRE11 TP53 TERT PTPN1 IGF1R STEAP1B KLF7 GHRHR IL6 SLC22A3 IRF4 IL13 CDKN2B IGF2R WRN PARK7 HLA-C EFNB3 FOXO3 PAPPA SH2B3 SIRT6 KLC3 APOE TXNRD1
